Paper: PMC11646519
Gene lists read by software from the paper's tables and supplementary files (Rummagene). Names were converted to human gene symbols, whatever the organism studied; row order is not kept.

Column: JAH3-13-e034760-s001.xlsx-ST5-Unnamed_1
Genes (213): KCNK3, DNAJB5, KCNJ4, ABCC1, XPO7, SKI, SLC16A12, ATP2A2, NKX2-5, FOXN3, DAG1, ZNF462, FHIP1A, DSP, CACNB2, ZNF579, GLUL, FAF1, TMEM131L, ANKRD9, KCNJ2, CACNA1D, ZMIZ1, NOS1AP, NEK8, SLC16A1, ARMC3, C10orf71, SENP2, DEK, TRAK1, NCOA2, PTH, KCTD1, CAMK2D, CDK13, NFIC, CAVIN4, NFKB1, SLC27A6, CUX1, MYH7B, CNNM3, GPBP1, SLC12A7, YLPM1, LITAF, ARNT, KCNK13, PPP2R5A, TSC22D4, AZIN1, ZNF592, SAP30L, CDKN1A, DNAJB6, UBAP2L, ATP1B1, DGKD, WSB1, ABCC8, TASOR, HNRNPF, PTCH1, FHOD3, ITPKA, PIGQ, EEF1A2, VTI1A, BRWD1, TET3, YPEL2, RFTN2, MARCHF6, CASZ1, TBX5, LPP, HLA-DRB5, PIP4K2A, GALNT8, PRKCA, CASR, TTC7B, NACA, ZNF37A, SLC2A5, LAPTM4B, SPON2, RBM15, COPS4, ZCCHC14, SLC8A1, ZNF385D, TMEM44, NFIA, SGIP1, SPATS2L, NCOA7, NR3C2, BRD10, SLC2A12, GBF1, RTF1, KLF11, PROX1, LRCH1, CABLES2, STAU1, PP2D1, FAM9B, GATA4, JADE2, CAVIN2, MAST2, RREB1, ATP2A1, MPPED2, LIG3, COL21A1, PMP22, BEND3, CD53, FXYD4, BMAL1, OBSCN, CLUH, MBTD1, SLC2A4, PXN, LAMA5, CAV1, SIPA1L1, PPP5C, ZFPM2, RNF7, MAP2K4, CRYBA1, MYBPC3, KCNE1, RNF207, TCF7L1, EGLN3, KIAA0232, IRX3, KCNH2, SLC4A7, ERG, STAT3, SP3, NRAP, SUCLA2, PHF20L1, MITF, ZFPM1, MYL3, CDC42BPA, KCNA7, DTL, GMPR, HAND2, LTAP1, CREBBP, MYH6, RAI1, HNRNPH1, KANK2, IFRD1, THRB, SMARCAD1, ANKRD1, CASQ2, PRRC2B, SYNPO2L, DDX27, NANOS1, SEC31A, LSMEM1, KDM1B, ZNF676, FGF5, QKI, PPARGC1A, PON2, REST, AMPD3, PPP1R35, ZNF358, RNF150, ARID2, CD36, POPDC1, SLC4A3, TBX20, HDAC5, RUFY1, SERTAD2, CUL4A, CHRNB4, TCEA3, PTAR1, EPAS1, MYOM2, KCND3, KLF12, CACUL1, FERMT2, KCNQ4, STK39, COPRS, NUCKS1, SLC4A4, KCNQ1, GOSR2

Column: JAH3-13-e034760-s001.xlsx-ST6-Unnamed_1
Genes (43): SPATS2L, TMEM44, TCEA3, LIG3, POPDC1, GATA4, CASR, KCNQ1, KCNH2, SLC4A3, SENP2, KLF12, DEK, GOSR2, RNF150, YPEL2, ARID2, CAV1, CDKN1A, SP3, GMPR, SGIP1, ZNF592, NOS1AP, ANKRD9, RNF207, NRAP, KCNE1, ZNF358, MAP2K4, ATP2A1, MITF, SLC8A1, PTCH1, KCNQ4, LITAF, PRKCA, LAPTM4B, SLC4A4, NKX2-5, KCNJ2, ATP2A2, PIGQ

Column: JAH3-13-e034760-s001.xlsx-ST8-Unnamed_3
Genes (79): KCNJ4, POPDC1, MPPED2, KCNH2, PTCH1, GMPR, PPARGC1A, SLC12A7, NKX2-5, PIGQ, SLC4A4, NACA, SLC2A12, FOXN3, SLC2A4, TMEM44, LIG3, ATP2A2, ARID2, NCOA2, TASOR, ZNF358, KANK2, SLC27A6, JADE2, LAPTM4B, KCNE1, GBF1, AZIN1, CASR, CDK13, YPEL2, RNF207, SKI, EEF1A2, ZNF37A, RNF150, SLC16A12, COPRS, ZFPM2, ZNF385D, ATP2A1, CREBBP, GOSR2, TBX20, SPATS2L, MAST2, IRX3, RNF7, DTL, CAV1, SLC4A3, SENP2, SP3, NOS1AP, ARNT, ZNF592, TCEA3, KCNQ4, KCNJ2, LITAF, SGIP1, NRAP, CUL4A, ZMIZ1, ABCC8, MAP2K4, KCNQ1, LRCH1, ANKRD9, PRKCA, SEC31A, NFKB1, DEK, SLC8A1, MITF, GATA4, CDKN1A, KLF12
